Gene lists read by software from the paper's tables and supplementary files (Rummagene). Names were converted to human gene symbols, whatever the organism studied; row order is not kept.

Genes (16): ACAA1, ACACA, ACER3, ADAMTS12, ANGPT1, ARHGEF4, ATP1B2, CRIM1, DLK1, ERBB3, GMDS, HNRNPL, MED1, P4HTM, PRKG1, SLC4A4
Column: ijms-25-06142.nxml-Table_2-End_Position

Paper: PMC11172929
